Paper: PMC10651065 (part 2 of 2)
Source: Rummagene, which extracts columns of genes from supplementary tables. Genes are given as human symbols even where the study used another organism, and not in the table's order.

Column: tables3_ioad103.xlsx-Heart-Symbol
Caption: gene expression with fetal weight for all fetal organs and maternal blood (Figure 2, **Table S3**)  Click here for additional data file
Genes (1303): AAR2, ABCG2, ABHD10, ABHD13, ACAT1, ACBD3, ACLY, ACSL4, ACTN1, ACTR10, ACVR1, ACYP1, ADAM10, ADAM33, ADAMTS15, ADAT2, ADD3, ADGRG6, ADGRL2, ADH5, ADI1, ADNP, ADO, ADPGK, AFTPH, AGGF1, AGO4, AGPAT5, AGPS, AHCYL1, AHI1, AIDA, AIF1L, AIFM1, AIMP2, AKAP7, AKAP9, AKR1B1, ALDH9A1, ALG13, ALYREF, AMDHD1, ANGPTL4, ANK2, ANKRD40, ANKRD42, ANKRD50, ANKRD6, ANTXR2, ANXA1, ANXA3, ANXA4, AOC2, AP1AR, APBA2, APBB3, APC, APC2, APMAP, ARF1, ARFGEF1, ARFIP1, ARGLU1, ARHGAP29, ARHGAP42, ARHGAP6, ARHGEF12, ARHGEF26, ARID4B, ARL1, ARL13B, ARL2BP, ARL6IP1, ARMCX2, ARMCX6, ARRDC3, ASB8, ASH1L, ASRGL1, ASTE1, ASXL2, ATAD1, ATG2B, ATG5, ATIC, ATL2, ATP13A3, ATP23, ATP5F1A, ATP5F1B, ATP5F1C, ATP5MC3, ATP5MG, ATP5PB, ATP6AP1, ATP6V0E1, ATP6V1E1, AZIN1, B3GALT4, B4GALT1, BACH1, BAG2, BAIAP2L1, BBS2, BBX, BCKDHB, BCL2L2, BDP1, BEX2, BIRC2, BIRC6, BLOC1S4, BMPER, BNIP2, BORCS7, BRAP, BRCA1, BRD7, BRI3BP, BRIP1, BRK1, BRMS1L, BROX, BRWD1, BTBD1, BTBD10, BTBD3, BTF3, BTG1, C2CD5, CAB39, CACUL1, CALCOCO2, CALR, CALU, CAND1, CAPRIN1, CAPRIN2, CAPZA2, CARMIL1, CASP6, CASP8, CAT, CAV1, CAVIN2, CBLL1, CCDC117, CCDC121, CCDC124, CCDC134, CCDC186, CCDC43, CCDC47, CCDC50, CCDC90B, CCN2, CCNB1, CCND3, CCNG1, CCNG2, CCNL1, CCNT1, CCNY, CCT4, CCT8, CCZ1, CD2AP, CD2BP2, CD320, CD59, CD9, CD99L2, CDC23, CDC42SE1, CDC5L, CDC7, CDH5, CDK17, CEBPZ, CEMIP2, CENPC, CENPK, CENPN, CEP104, CEP170B, CEP57, CEP68, CERT1, CFAP20, CGRRF1, CHCHD3, CHD9, CHMP2B, CHMP3, CHMP5, CHPF, CHST7, CHST9, CISD2, CITED2, CKB, CKS1B, CKS2, CLGN, CLIC4, CLINT1, CLN5, CLOCK, CLPX, CLSPN, CLSTN1, CLTA, CLTC, CMAS, CNOT7, COG3, COMMD8, COMMD9, COPB1, COPS2, COPS4, COQ10B, COQ5, COX4I1, COX5A, COX6A1, COX7A2, COX7A2L, COX7B, CPSF2, CPT2, CRAT, CRK, CRYBG3, CRYZL1, CSDE1, CSE1L, CSRNP3, CTDSP2, CTNNA1, CTNNAL1, CTSO, CXADR, CYB5D1, CYCS, CYFIP1, CYP51A1, DACT1, DAG1, DARS1, DAZAP2, DCAF8, DCBLD1, DCP1A, DCPH1, DCTN2, DCTN6, DCUN1D1, DDX5, DECR1, DEK, DENND6A, DENR, DERL1, DEXI, DGKH, DHCR24, DHFR, DHX15, DHX29, DIABLO, DISC1, DLGAP5, DMXL1, DNA2, DNAAF2, DNAJA1, DNAJA2, DNAJB4, DNAJB9, DNAJC18, DPH3, DPH5, DPM1, DPP8, DPY19L4, DPYSL3, DSC2, DSG2, DUSP12, DUSP22, DYNC1LI1, DYNLT2B, DYRK2, E2F5, E2F8, ECSCR, ECT2, EDEM1, EDEM3, EEA1, EEF1A1, EEF1B2, EFR3A, EFR3B, EGR1, EGR3, EHBP1, EID2, EIF1AX, EIF1B, EIF2AK2, EIF2AK4, EIF3F, EIF3G, EIF3J, EIF3K, EIF4A1, EIF4E, EIF4E3, EIF4G2, EIF6, ELF1, ELOC, ELOVL5, ELOVL7, ELP1, ELP5, EMC6, EMCN, ENC1, ENO1, EP300, EPC2, EPHA3, ERCC1, ERCC3, ERGIC1, ERGIC2, ERICH1, ERLEC1, ERRFI1, ESF1, ETF1, ETFA, ETV1, EXOC1, EXOC6, F2R, FAM114A2, FAM13C, FAM241B, FARSB, FBXL19, FBXL3, FBXO3, FBXO38, FBXO4, FBXO9, FBXW12, FCGRT, FCHSD2, FERMT2, FHL1, FILIP1, FITM2, FKBP3, FKBP7, FKBP9, FKRP, FNBP1L, FNBP4, FOXC1, FTO, FUBP1, FUBP3, FUNDC1, FXR1, G2E3, GABARAPL2, GABPA, GABPB1, GADD45A, GALNT12, GALNT2, GAREM1, GAS2L3, GATM, GBE1, GCFC2, GCNT4, GEMIN2, GET1, GFM1, GFM2, GFRA1, GGCX, GIN1, GINM1, GLIPR2, GLOD4, GLRX5, GLS, GMNN, GNA13, GNPAT, GNS, GOLM2, GORAB, GOT1, GPALPP1, GPATCH2, GPATCH4, GPBP1, GPBP1L1, GPD1L, GPI, GPR137B, GPR174, GPR27, GPSM2, GPT2, GPX1, GRSF1, GSPT2, GSS, GSTA4, GSTK1, GTF2B, GTF2E1, GTF2E2, GTF2H1, GTF2H3, GTF3C6, GVQW3, H2AZ2, HACD3, HACE1, HADHA, HAS3, HBB, HEATR3, HEBP1, HECTD2, HELZ, HERC3, HERC4, HERPUD2, HEY2, HHEX, HIBADH, HIBCH, HIKESHI, HK1, HK2, HMGCL, HMGN1, HMGN3, HNRNPF, HNRNPH1, HNRNPM, HNRNPR, HP1BP3, HPS5, HSD17B12, HSDL2, HYCC1, IARS1, IARS2, ICE2, IDH1, IDH3A, IFT81, IGBP1, IGF2BP3, IGSF11, IL1R1, IL33, IMMP1L, ING2, INIP, INO80D, INPP5F, IPO7, IQCB1, ISCA1, ISCU, JAK1, JKAMP, JMJD1C, KALRN, KANSL2, KAT6B, KATNA1, KCNA4, KCNJ2, KCTD20, KCTD21, KCTD3, KDM6A, KGD4, KHDC4, KHDRBS3, KIAA0408, KIDINS220, KIF2A, KLF6, KLHDC2, KLHL12, KLHL2, KLHL9, KPNA2, KPNA4, KRIT1, KRR1, KSR1, KTN1, L2HGDH, LACC1, LACTB2, LAMTOR2, LAMTOR4, LAP3, LAPTM4A, LARS1, LDAF1, LDHA, LEO1, LIAS, LIFR, LIN9, LMAN1, LMBR1, LMOD2, LNPEP, LNPK, LNX2, LONRF1, LOXL1, LRRC34, LRRC42, LRRC7, LRRK2, LSG1, LSM11, LSM5, LURAP1, LYAR, LYSET, MACROH2A1, MAD2L1, MAGEH1, MANBAL, MANF, MAP4K3, MAPK1IP1L, MAPK9, MASP2, MAT2A, MAT2B, MATR3, MBTD1, MCFD2, MCL1, MCM6, MDH1, MDM2, MED1, MED10, MED13L, MED21, MED23, MED9, MESD, MET, METAP2, METTL9, MFAP3, MFF, MFSD1, MGARP, MID2, MIER1, MITF, MKLN1, MLLT10, MMADHC, MMUT, MOCS2, MOCS3, MON2, MORC3, MORF4L1, MPC2, MPDZ, MPHOSPH6, MPHOSPH9, MRE11, MREG, MRPL1, MRPL45, MRPL49, MRPL50, MRPS23, MRPS28, MRS2, MSL3, MTAP, MTCH1, MTCH2, MTFR1, MTFR2, MTIF3, MTM1, MTMR12, MTMR2, MTMR6, MTREX, MYBPC1, MYCT1, MYEF2, MYL2, MYL4, MYL7, MYLK3, MZT1, N4BP2L1, NAA15, NAA25, NAA35, NAB1, NADK2, NARS2, NAXE, NBDY, NBEAL1, NCBP2, NCKAP1, NDFIP1, NDNF, NDUFA12, NDUFA13, NDUFAF1, NDUFAF7, NDUFB11, NDUFB2, NDUFB9, NDUFC1, NDUFC2, NDUFS1, NDUFS2, NDUFS4, NECAP1, NEDD1, NEDD8, NEK2, NEK6, NEK7, NEMP2, NEU1, NFE2L2, NFIL3, NGLY1, NGRN, NHLRC3, NIPA1, NIT1, NKAP, NME1, NME2, NMRK1, NOAZFP, NOCT, NOL8, NONO, NOP16, NPAT, NPR3, NPTN, NR1D2, NR4A1, NR4A2, NRAS, NRBF2, NSA2, NSL1, NSRP1, NT5DC1, NTPCR, NUCLEOLIN, NUDCD1, NUDCD2, NUDT19, NUDT21, NUDT6, NUFIP2, NUMB, NUP107, NUP133, NUP160, NUP54, NUP58, NUP88, NUSAP1, OAT, OAZ1, OCIAD1, ODC1, OIT3, OMA1, ORC2, ORMDL3, OXA1L, P4HA2, P4HB, PABPC1L, PACC1, PACRGL, PAIP1, PAIP2, PAK1, PALS1, PAN3, PAPSS1, PARG, PARP1, PARP2, PARVA, PCBD2, PCCA, PCGF5, PCGF6, PCMT1, PCMTD2, PCNP, PCNX1, PDCD4, PDCD6IP, PDCL3, PDE4B, PDGFRB, PDIA6, PDIK1L, PDLIM1, PDLIM3, PDLIM5, PECAM1, PEF1, PEX13, PEX3, PFDN1, PGAM1, PGM3, PHACTR4, PHB2, PHC3, PHF20L1, PHF5A, PHKB, PHYH, PIAS2, PICALM, PIGB, PIGH, PIK3C2A, PITHD1, PKD2, PKIA, PKN2, PKP2, PLCH1, PLP2, PLSCR2, PMPCB, PMS1, PNO1, PNPLA8, PNRC1, POGLUT2, POLE3, POLE4, POLR2B, POLR2D, POLR2M, POLR3G, POMGNT2, PON2, POSTN, PPA1, PPFIBP1, PPIA, PPIB, PPIP5K2, PPL, PPM1A, PPM1B, PPM1D, PPM1K, PPME1, PPP1CB, PPP1CC, PPP1R11, PPP1R12A, PPP1R15B, PPP4R3A, PPP4R4, PRDM2, PRDM8, PRKAA1, PRKACB, PRKAR2A, PRKCI, PRKD1, PRKX, PRMT3, PRNP, PROX1, PRPF38B, PRPS1, PRPSAP1, PRTG, PRXL2A, PRXL2B, PSIP1, PSMA1, PSMA4, PSMB5, PSMB7, PSMC6, PSMD12, PSMD14, PSMD2, PSMD6, PSMG2, PTAR1, PTBP2, PTBP3, PTGR1, PTGR2, PTPMT1, PUF60, PUM2, PWWP2A, QDPR, QTMAN, QTRT2, RAB10, RAB11A, RAB12, RAB18, RAB1A, RAB21, RAB3D, RAB5A, RAB5IF, RAB6A, RABAC1, RABGEF1, RAD21, RAD51AP1, RALB, RALGPS2, RAN, RAP1A, RAPGEF6, RAPH1, RARS1, RASA2, RASAL2, RBBP7, RBL1, RBL2, RBM12B, RBM14, RBM24, RBM3, RBM39, RBM45, RBMX, RBSN, RBX1, RC3H1, RCHY1, RCN2, RCOR3, RECQL, REEP3, RELL1, RESF1, REV3L, RFC1, RFC3, RFC5, RGS2, RHNO1, RHOA, RHOBTB1, RHOC, RHOQ, RILPL2, RMI1, RMND5A, RND3, RNF103, RNF115, RNF13, RNF139, RNF170, RNF19A, RNF19B, RNF2, RNF20, RNF38, RNF44, RNF8, RNPC3, ROCK1, ROMO1, RPIA, RPL11, RPL27, RPL30, RPL39, RPL8, RPL9, RPLP0, RPN1, RPP14, RPRD1A, RPS12, RPS16, RPS19BP1, RPS2, RPS23, RPS27A, RPS3, RPS4X, RPS4Y1, RPS5, RPS8, RPSA, RRAS2, RRP7A, RSL24D1, RSPRY1, RSRC2, RSRP1, RTCA, RTN3, RTN4, RTRAF, RUFY2, RYK, S100PBP, S1PR1, SACK1D, SANBR, SAR1A, SARAF, SARNP, SAV1, SBDS, SBNO1, SCAF11, SCAF8, SCCPDH, SCOC, SDHD, SEC11A, SEC22C, SEC23IP, SEC24A, SEC24B, SEC24D, SEC63, SEH1L, SELENBP1, SELENOP, SEMA4C, SENP3, SERBP1, SERINC1, SERINC3, SERINC4, SERPINB6, SERTAD4, SESTD1, SET, SF3B1, SF3B6, SFT2D1, SGCA, SGCE, SGMS1, SH3GLB1, SHCBP1, SIRT1, SKIC3, SKIC8, SKP1, SKP2, SLAIN1, SLC16A12, SLC19A2, SLC25A17, SLC25A33, SLC25A36, SLC25A43, SLC25A46, SLC25A6, SLC26A11, SLC35A3, SLC35A5, SLC35E1, SLC35F2, SLC35F5, SLC35G1, SLC36A4, SLC37A3, SLC38A1, SLC38A2, SLC39A1, SLC40A1, SLC49A4, SLC4A1AP, SLC71A1, SLC9D1, SLK, SMAD1, SMAD2, SMAD5, SMAD7, SMARCA5, SMC5, SMCHD1, SMIM3, SMN2, SMPX, SMS, SMU1, SMYD3, SNAP23, SNRNP27, SNRPB2, SNTA1, SNTB1, SNUPN, SNX2, SNX5, SNX6, SNX7, SOCS6, SOX7, SP4, SPAG9, SPARCL1, SPART, SPATS2L, SPC25, SPRY1, SPRYD4, SPTLC1, SPX, SQSTM1, SRFBP1, SRI, SRP19, SRP54, SRP72, SRPK2, SRRM1, SRSF2, SRSF3, SRSF7, SSB, SSR1, SSR3, SSX2IP, ST13, ST3GAL3, ST6GAL1, STAG2, STAMBPL1, STAU2, STK16, STK38L, STRAP, STRIP2, STRN, STRN3, STX12, STYX, SUCLA2, SUCLG2, SUGT1, SUMF2, SUMO2, SUN1, SURF4, SWAP70, SWI5, SYNE2, SYNJ2BP, TAB2, TACC2, TAF13, TAF2, TAF7, TAGLN, TANC1, TAX1BP3, TBC1D15, TBK1, TBPL1, TBX18, TBX20, TCEAL1, TCP1, TCTN1, TDG, TEAD1, TERF1, TERF2IP, TES, TEX30, TFB2M, THAP11, THAP12, THBS2, THOC3, THSD7B, TIA1, TIMCC, TIMM9, TIMMDC1, TIPIN, TJP1, TM2D2, TM9SF2, TMCO1, TMED10, TMED4, TMED7, TMEFF1, TMEM106B, TMEM106C, TMEM123, TMEM154, TMEM160, TMEM170A, TMEM184B, TMEM186, TMEM248, TMEM260, TMEM43, TMEM50A, TMEM59, TMEM60, TMEM61, TMEM68, TMEM87B, TMOD1, TMUB2, TMX3, TNNC1, TOM1L1, TOMM40L, TOMM5, TOMM70, TOPORS, TOX3, TPBG, TPMT, TRAPPC2, TRIM2, TRIM33, TRIM68, TRIP12, TRMT13, TRPM7, TSC22D1, TSC22D2, TSFM, TSG101, TSPAN17, TSPYL1, TTC14, TTC8, TTLL3, TUBA1A, TUBGCP3, TVP23B, TXN2, TXNDC9, TYMS, TYW5, UBA2, UBE2D1, UBE2G1, UBR1, UBR2, UBR3, UBXN4, UCHL1, UFSP2, UGP2, UHRF2, UNG, UPF3A, UPF3B, UPP1, UPRT, UQCC3, UQCRFS1, UQCRH, UQCRQ, URI1, USO1, USP1, USP14, USP3, USP38, USP42, USP45, UTP15, VAMP4, VASP, VDAC2, VKORC1L1, VPS13C, VPS29, VPS33A, VPS35, VPS54, VSNL1, VTI1A, WAC, WAPL, WDR11, WDR12, WDR26, WDR35, WDR44, WDSUB1, XBP1, XK, XPOT, XRN1, XRN2, XTBD1, YKT6, YLPM1, YPEL2, YTHDC2, YTHDF3, YWHAB, YWHAQ, ZBTB11, ZBTB18, ZBTB41, ZBTB44, ZC3H15, ZC3H6, ZC3H8, ZCCHC10, ZDHHC20, ZER1, ZFC3H1, ZFPM2, ZFR, ZFX, ZKSCAN1, ZMAT2, ZMPSTE24, ZMYM1, ZMYM5, ZMYND11, ZNF106, ZNF112, ZNF207, ZNF227, ZNF239, ZNF248, ZNF25, ZNF292, ZNF326, ZNF367, ZNF410, ZNF550, ZNF567, ZNF606, ZNF608, ZNF622, ZNF623, ZNF644, ZNF664, ZNF689, ZNF711, ZNF75D, ZNF793, ZNF879, ZWILCH, ZZZ3

Column: tables3_ioad103.xlsx-Gonad-Symbol
Caption: gene expression with fetal weight for all fetal organs and maternal blood (Figure 2, **Table S3**)  Click here for additional data file
Genes (977): AASDHPPT, ABCB10, ABCD3, ABCE1, ACSL3, ACTL6A, ACTR3, ACTR6, ADAMTS19, ADGRF5, ADGRG1, ADGRG6, ADGRL4, ADSS2, AEBP2, AFF4, AGO3, AGO4, AGPAT5, AHCTF1, AHCYL2, AIDA, AKAP12, ALDH6A1, ALG10, ALG13, ALG6, AMD1, AMER2, AMOTL1, ANGEL2, ANKRD28, ANLN, AP1AR, AP3S1, APELA, ARAP2, ARCN1, ARFGAP3, ARFIP1, ARGLU1, ARHGAP11A, ARID1B, ARID4A, ARID4B, ARL6, ARL8B, ARMC8, ARMCX4, ARMCX6, ARRDC3, ARRDC4, ASAP1, ASPH, ATAD2, ATF1, ATG14, ATG2B, ATL1, ATP11B, ATP11C, ATP13A3, ATP2B1, ATP6AP2, ATP6V0A2, ATRX, AUTS2, AVL9, AXDND1, B3GNT2, B4GALT6, BACE2, BACH1, BAG2, BARD1, BAZ2B, BBS5, BBS7, BCAP29, BCAT1, BCHE, BDP1, BECN1, BET1, BIRC3, BLOC1S6, BLTP1, BLZF1, BMI1, BMPER, BNIP2, BOD1L1, BORCS7, BPTF, BRAP, BRCA1, BRINP3, BRIP1, BRMS1L, BROX, BRWD3, BTAF1, BUB1B, C1GALT1, C2CD2, CA8, CAAP1, CAB39L, CACUL1, CACYBP, CALCOCO2, CAPZA2, CASP2, CASP7, CASP8AP2, CAVIN4, CBLL1, CBX1, CC2D2B, CCDC186, CCDC47, CCDC66, CCDC88A, CCDC91, CCNC, CCNE2, CCNL1, CCP110, CCPG1, CCT6A, CD200R1L, CD2AP, CD9, CDC23, CDC26, CDC37L1, CDC40, CDC50A, CDC5L, CDC7, CDC73, CDH11, CDKN2AIP, CENPC, CEP55, CEP57, CEP85L, CEPT1, CERS5, CETN3, CHD1, CHD9, CHMP5, CHPT1, CHRNB2, CISD2, CLINT1, CLPB, CLPX, CMAS, CNTLN, COG6, COL4A5, COLEC10, COMMD2, COPS2, COPS5, CPEB4, CREBL2, CREBRF, CRLF3, CRY1, CRYBG3, CSGALNACT2, CSNK1G1, CSNK1G3, CSRNP3, CTDSPL2, CTTNBP2, CUL3, CWC15, CXCL5, CYP7B1, CYRIB, DACH1, DARS1, DBF4, DBT, DCAF17, DCDC2, DCK, DCUN1D1, DDX3X, DDX46, DDX5, DEK, DENND4C, DENR, DEPDC1, DEPDC1B, DFFA, DHFR, DLD, DLG1, DMD, DMTF1, DMXL2, DNA2, DNAAF4, DNAI7, DNAJA1, DNAJB4, DNAJB9, DNTTIP2, DPM1, DPP4, DPYSL3, DR1, DSC2, DSE, DTL, DUSP19, DYNC1LI2, DYNC2LI1, DYNLT2B, ECHDC1, ECT2, EDNRB, EEIG2, EFR3A, EGR3, EHBP1, EIF1AX, EIF1B, EIF2A, EIF4E, EIF4G3, ELF1, ELOVL5, ELOVL6, ELOVL7, ELP6, EMSY, ENAH, EOGT, EPC2, EPHA5, EPM2A, ERCC6L, ERI1, ERICH5, ESCO2, ESF1, ESRP1, ETFRF1, ETS1, ETV1, ETV3, EVI2A, EVI5, EXOC1, EXOC8, FABP5, FADS1, FAIM, FAM114A1, FAM117B, FAM13B, FAM13C, FAM149A, FAM149B1, FAM169A, FAM171B, FAM3C, FAM76A, FBXL17, FBXL3, FBXO11, FBXO30, FBXO33, FBXO5, FCHSD2, FHIP2A, FKBP3, FKBP7, FKBP9, FLVCR1, FMO5, FMR1, FNBP1L, FNBP4, FRMD4B, FUBP1, FUBP3, FYTTD1, FZD6, GABPB1, GABRA2, GALNT7, GAPVD1, GAS2L3, GCC2, GCFC2, GCLC, GDF11, GEMIN2, GGCX, GGH, GINM1, GLCCI1, GLIPR2, GMCL1, GMNN, GNAI1, GNG10, GOLGA4, GOLIM4, GOLM2, GOLT1B, GPALPP1, GPATCH2, GPBP1, GPBP1L1, GPN3, GPR176, GPSM2, GTF2A2, GTF2E1, GTF2F2, GTF2H3, HAVCR2, HDGF, HELLS, HERC4, HEY1, HFM1, HIBCH, HINT3, HIPK1, HIPK3, HMGA2, HMGN1, HNRNPF, HNRNPH1, HNRNPH2, HNRNPLL, HNRNPR, HOMER1, HOOK1, HOOK3, HOXB3, HSD17B11, HSDL2, HSP90AA1, HSPA13, HSPH1, HYCC1, IDH1, IDH3A, IFIT5, IFT70A, IFT80, IGF2BP3, IL1R1, IMPACT, ING2, INPP5F, INTS2, INTS6, INTS7, INTU, IPO7, ISOC1, ITGA4, IVNS1ABP, JADE3, JAK2, JPH1, KANSL1L, KBTBD6, KCNH5, KCNJ2, KCNK2, KCTD3, KCTD6, KCTD9, KDM6A, KIAA1958, KIF11, KIF18A, KIF21A, KIF2A, KLHL2, KLHL28, KLHL5, KLHL9, KMT2C, KNL1, KPNA4, KPNA5, KRIT1, KRR1, LAP3, LARP4, LATS1, LCORL, LGR4, LHFPL6, LIMA1, LIMS1, LIN54, LIN7C, LIN9, LMAN1, LMO4, LMO7, LNPK, LONRF3, LRP6, LRRC2, LRRC40, LRRC42, LRRC57, LRRCC1, LSG1, LSM5, LTN1, LYPLAL1, LYSMD3, MACC1, MAGI3, MAK16, MAP2K1, MAP3K7, MAP4K3, MAP4K5, MAPK6, MAPK9, MAPKAPK5, MARCKS, MASTL, MAT2B, MATR3, MAVS, MBIP, MCM8, MECOM, MED1, MED13, MED13L, MED23, MED30, MELK, MEMO1, METAP2, METTL25, METTL4, METTL5, MEX3B, MEX3C, MFF, MFSD1, MIB1, MIER1, MKRN1, MLF1, MLLT10, MORF4L1, MORN2, MPHOSPH6, MPHOSPH9, MRPL15, MSANTD4, MSH3, MTAP, MTDH, MTF2, MTHFS, MTIF3, MTM1, MTMR2, MTR, MTREX, MXD1, MYEF2, MYLIP, MYLK, MYO5A, MYO5C, MYSM1, MZT1, N4BP2L1, NAA16, NAA25, NAA35, NAA50, NAB1, NACA, NADK2, NAMPT, NCK1, NCOA7, NDFIP1, NDUFAF6, NDUFAF7, NDUFC2, NDUFS1, NEDD1, NEK1, NEK4, NEK9, NETO2, NFKBIZ, NFYA, NGLY1, NKAPD1, NME7, NNT, NONO, NPAT, NPTN, NR2C1, NSL1, NSMCE4A, NUCLEOLIN, NUDT21, NUDT9, NUP37, NUP58, NUSAP1, ODF2, OLA1, ORC2, ORC6, ORMDL1, OSBPL1A, OTUD6B, OXCT1, OXR1, PA2G4, PAFAH1B2, PAIP2, PANK1, PAQR3, PARPBP, PAWR, PBRM1, PBX3, PCM1, PCMT1, PCMTD2, PCNA, PCNP, PCYOX1, PDCD10, PDCD4, PDCL, PDCL3, PDE3B, PDHA1, PDP1, PDZD8, PELI2, PEX13, PFDN1, PHACTR2, PHACTR4, PHC3, PHF14, PHF20L1, PHIP, PHLDB2, PHOSPHO2, PHYH, PICALM, PIGA, PIK3C2A, PIKFYVE, PJA1, PKD2, PKIB, PLAGL1, PLEKHA5, PLEKHH1, PLOD2, PLRG1, PLSCR2, PLSCR4, PMS1, PNISR, PNMA2, PNPLA8, PNRC1, POC1B, POGLUT1, POLE3, POLK, POLR2D, POLR3E, POT1, PPA1, PPFIBP1, PPM1A, PPM1B, PPM1D, PPP1R12A, PPP1R2, PPP2R2A, PPP2R5C, PPP3R1, PPP4R2, PPP4R3A, PPP4R3B, PPP4R4, PPP6C, PPT1, PPTC7, PRDM10, PRDM2, PRDM5, PREPL, PRIM1, PRIMPOL, PRKAA2, PRKAR2A, PRKAR2B, PRKCI, PRKD3, PRMT3, PROS1, PRPF40A, PRR11, PRRC2C, PRRG4, PRSS23, PSIP1, PSMA2, PSMA4, PSMD10, PSMD14, PSPC1, PTGR2, PTP4A1, PUM1, PWWP2A, PWWP3B, PXYLP1, PYROXD1, QSER1, QTMAN, RAB10, RAB11A, RAB11FIP2, RAB27A, RAB30, RAB3GAP1, RABGAP1L, RABGEF1, RAD21, RAD21L1, RAN, RAP1B, RAPGEF6, RASA1, RBBP8, RBL2, RBM18, RBM44, RCN2, RCOR3, RDH10, RDH11, RECQL, REEP3, RELCH, RELL1, RESF1, REST, RFC5, RFX7, RFXAP, RHOA, RIC1, RIC8B, RIF1, RINT1, RIT1, RMI1, RNF111, RNF115, RNF14, RNF145, RNF2, RNFT1, RNPC3, ROBO1, ROBO2, ROCK1, RPE, RPL34, RPS17, RPS4Y1, RPS6KA5, RRAGC, RRH, RSBN1L, RSPRY1, RTN4, RUFY3, RWDD1, SAAL1, SANBR, SARNP, SASS6, SAV1, SAXO6, SCAMP1, SCIN, SCML1, SCN1A, SEC11A, SEC22C, SEC24B, SENP5, SENP7, SEPSECS, SERBP1, SESTD1, SET, SETD9, SF3B6, SFR1, SH3BGRL, SH3BGRL2, SHISA2, SHPRH, SHTN1, SIKE1, SKIL, SKP1, SLAIN2, SLC16A7, SLC25A16, SLC25A30, SLC25A32, SLC25A37, SLC30A1, SLC30A5, SLC30A7, SLC30A9, SLC35E3, SLC35F5, SLC38A1, SLC39A6, SLC4A1AP, SLC4A4, SLC4A7, SLC7A6, SLF2, SLMAP, SLU7, SMAD1, SMAD2, SMAD5, SMARCA5, SMC2, SMC4, SMC5, SMC6, SMCHD1, SMG8, SMIM15, SMNDC1, SMU1, SNAP23, SNAPC1, SNW1, SNX16, SNX2, SNX3, SNX4, SOCS6, SOD2, SOS2, SOX9, SP3, SP4, SPARCL1, SPC25, SPIN2B, SPRED1, SPTLC1, SREK1, SRFBP1, SRP54, SRP72, SRP9, SRRM1, SRSF12, ST3GAL6, STAG2, STIM2, STING1, STK17B, STK38L, STRIP2, STT3B, STX7, SUCLA2, SUDS3, SUN1, SYCP3, SYNJ2BP, TAF1, TAF13, TARDBP, TAS2R40, TAX1BP1, TBC1D12, TBC1D15, TBC1D20, TBC1D8B, TBCCD1, TBCE, TBPL1, TBX18, TCERG1, TENT4B, TERF1, TES, TET3, TFB1M, TFCP2, TFPI2, TFRC, THAP12, THAP5, TIGD2, TJP1, TM2D1, TM7SF3, TMED5, TMED7, TMEFF1, TMEM107, TMEM123, TMEM140, TMEM165, TMEM167B, TMEM168, TMEM209, TMEM237, TMEM260, TMEM65, TMEM67, TMF1, TMOD3, TMTC4, TMX4, TNFSF18, TOP2A, TOX3, TP63, TRA2B, TRAM1L1, TRAPPC2, TRAPPC8, TRHDE, TRIM2, TRIM36, TRIM37, TRIM38, TRIP11, TRMO, TRMT13, TRMT6, TRMT61B, TRPC1, TSC22D3, TSNAX, TSPAN12, TSPYL1, TTC13, TTLL3, TUBE1, TUT4, TWF1, TXLNG, TXNDC9, TXNL1, TXNL4A, TYRP1, TYW3, UBA2, UBA5, UBA6, UBE2D1, UBE2E3, UBE2Q2, UBE2V2, UBE4A, UBP1, UEVLD, UFM1, UGDH, UPF3A, UPF3B, URI1, USP1, USP14, USP32, USP42, USP45, USP53, VAMP4, VAMP7, VHL, VPS13C, VPS26A, VPS4B, VRK1, VRK2, VSNL1, WDHD1, WDR12, WDR26, WDR3, WDR44, WDR53, WDR75, WWC2, XIAP, XPNPEP3, XRCC4, XTBD1, YAF2, YEATS2, YES1, YTHDC1, YTHDC2, YWHAG, ZBTB1, ZBTB18, ZBTB35, ZBTB8A, ZC3H15, ZCCHC9, ZDHHC21, ZFAND6, ZFR, ZFX, ZMAT2, ZMYM1, ZMYM2, ZMYM5, ZMYM6, ZMYND11, ZNF12, ZNF146, ZNF148, ZNF154, ZNF24, ZNF280D, ZNF287, ZNF462, ZNF518A, ZNF568, ZNF608, ZNF644, ZNF699, ZNF75D, ZNF770, ZNF845, ZNHIT6, ZRANB2, ZSCAN29, ZWINT

Column: tables3_ioad103.xlsx-Liver-Symbol
Caption: gene expression with fetal weight for all fetal organs and maternal blood (Figure 2, **Table S3**)  Click here for additional data file
Genes (380): AAAS, AARSD1, ABT1, ACAP2, ACER3, ACOT4, ADAM33, ADGRE3, AFTPH, AHCYL2, AIMP1, ALKBH2, ALPK2, ANKRD2, ANKRD31, ANKRD42, ANXA3, AP1M1, ARG2, ARHGAP25, ARHGAP32, ARHGEF28, ARID2, ARL4C, ARMCX1, ARSH, ASCC1, ASNSD1, ATP6V0D1, ATP8B4, ATXN7L3B, B4GALT1, BAK1, BARX2, BCAS4, BCCIP, BCORL1, BEST1, BIVM, BRAT1, BSN, C2CD3, CALU, CBR3, CBR4, CCN4, CD93, CDC27, CDCA7L, CDK20, CDKN2AIP, CENPB, CEP170B, CEP63, CHN2, CHST1, CIAO1, CIAPIN1, CLDN4, CMIP, COPS8, COX16, CPED1, CPPED1, CRTC2, CTNS, CUL4B, CYBRD1, CYRIA, CYS1, DCUN1D5, DDX23, DENND10, DENND4C, DEUP1, DGKQ, DHRS12, DNAJB13, DNAJC24, DNAJC6, DPP3, DTWD1, DUSP7, DUSP8, DVL2, DYNLL2, EDC3, EFHD2, EGR1, EIF4EBP2, ELOVL6, ELOVL7, ELP4, EPB41L5, ERAP2, ERCC4, ERCC6, ETAA1, ETV3, EVI5L, EXOC2, EYA3, F2RL3, FAM177B, FAM241A, FBXL8, FBXO2, FER, FERMT1, FIZ1, FKBP10, FMR1, FOXO1, FPGT, FRAT1, FSTL5, GADD45G, GAREM1, GJA10, GPAT4, GPD1L, GPD2, GPR180, GRIA1, GRM8, GSTM1, H1-0, H2AC20, HACD1, HACD3, HACD4, HARS1, HBEGF, HEATR4, HERC2, HES6, HS3ST1, HSP90AB1, HTR2A, HYCC2, IFT81, IGSF1, IGSF11, IKZF1, INPP5D, IQGAP1, IQSEC2, IRAK3, JAM2, JARID2, JOSD1, KCNJ15, KCNMB4, KDM3B, KIAA0825, KLRG2, KMO, KPNA5, KRABD2, LGR5, LIMK1, LIN52, LMX1B, LPGAT1, LRAT, LRRC72, LTBP2, LYPD1, LZTFL1, LZTS3, MAFF, MAP4K5, MAP6D1, MBP, MCL1, MEFV, MEIOB, MINDY1, MINDY2, MLLT3, MMAA, MOGAT1, MPI, MRPL33, MRPL38, MRPS11, MTCL2, MTDH, MYO1E, MYO1F, NABP1, NAXE, NDUFAB1, NEK4, NEMP1, NFATC3, NIT1, NKAIN1, NKAPD1, NLRC4, NOP9, NPR1, NR1H4, NR2C2, NRGN, NUDT12, NUP107, NUS1, ORAI1, PACRGL, PACSIN2, PAFAH1B1, PANK1, PARPBP, PCMT1, PCSK1N, PDLIM3, PDXDC1, PEX12, PEX19, PEX7, PFKFB3, PFKFB4, PFKP, PGP, PGS1, PIK3R1, PISD, PITPNA, PJA2, PLA2G12B, PLEKHH2, PLPP2, PML, PMM1, POLB, POLR2F, POMGNT2, POU6F2, PPIB, PPP1R16B, PPP4C, PRKAG1, PRPS2, PSAP, PSKH1, PSMA6, PSMD3, PSRC1, PTPRB, PTPRZ1, RABGAP1, RAD17, RAD51D, RBM46, RELL1, RFFL, RFX3, RHEX, RIMS2, RIPOR1, RNF122, RNF180, RNPEP, ROPN1L, RPUSD4, RTP4, SCAMP1, SCYL2, SDHC, SEC22C, SEMA4C, SENP1, SERAC1, SH2D6, SHMT1, SHPK, SIAH2, SLC22A15, SLC24A3, SLC45A3, SLC6A4, SLF1, SMAD9, SMCR8, SMIM17, SMKR1, SNAP25, SNAP91, SNRNP35, SNX7, SOCS6, SP5, SPAG17, SPATA21, SPIN1, SPIRE1, SPNS2, SPRTN, SPRYD3, SSH3, STAR, STAT2, STIMATE, STK11, STK40, TAF2, TBCCD1, TCEAL9, TCF20, TDRD15, TEDC2, TES, TFCP2, THAP11, TIPRL, TLE6, TLR7, TMEM231, TMEM41A, TNKS, TNNI3K, TOR2A, TPD52L2, TPGS1, TPH1, TRIB1, TRIM23, TRIM24, TRIM35, TRIP11, TRPM6, TRPM7, TRPV5, TSPAN2, TSTD2, TTC6, TUBA1C, TUBB2A, TXLNG, TXNL4A, UBA7, UBE2E3, UBOX5, UFL1, UGT2B10, UGT3A2, USP2, UST, UTP20, VAMP8, VASH2, VEGFC, VGLL4, VPS26B, VPS54, VRK1, WDCP, WDR4, XPNPEP3, XPO5, XRCC2, XRN1, YIPF4, YIPF5, ZBTB12, ZCCHC2, ZCCHC3, ZDHHC20, ZMAT3, ZNF169, ZNF177, ZNF227, ZNF286A, ZNF451, ZNF550, ZNF75A, ZNFX1, ZNG1B, ZP2

Column: tables3_ioad103.xlsx-Maternal_Blood-Symbol
Caption: gene expression with fetal weight for all fetal organs and maternal blood (Figure 2, **Table S3**)  Click here for additional data file
Genes (488): AARSD1, AATF, ABCF1, ABCF2, ACOT2, ACTN1, ACTR8, ADAMTS16, ADGRA1, ADH5, ADRM1, AFG3L2, AGAP2, AKAP7, AKR1B1, ALKBH4, AMZ2, ANP32E, AP3M2, AQP3, ARAF, ARMC5, ATAD1, ATG101, ATP5F1D, ATP5ME, ATP8B2, ATXN7L2, ATXN7L3, B4GALT3, BBS10, BBS2, BCL2L14, BCL7A, BCS1L, BHLHA15, BLOC1S1, BOLA1, BTNL2, C9, CABP4, CACHD1, CALN1, CASP2, CBX1, CCDC124, CCDC134, CCDC141, CCDC194, CCDC43, CCDC71, CCK, CCR4, CD3D, CD69, CDK2AP2, CDK5, CDKN1B, CDKN2AIP, CDKN2C, CDKN3, CEBPG, CENPP, CEP128, CHAF1A, CHCHD4, CHERP, CHMP6, CHMP7, CHPF2, CHRAC1, CHST2, CITED2, CKAP5, CLPTM1, CMTM1, CNP, COA4, COG8, COX17, COX5B, COX6A1, COX7A2, CPTP, CRELD2, CRNKL1, CTDP1, CTNNB1, CUEDC2, CWC25, DCK, DCPS, DDT, DDX23, DDX47, DHX38, DLAT, DLK2, DNAJB1, DNAJC14, DNAJC28, DNAJC9, DNASE1L3, DNMBP, DNPH1, DOK1, DPH2, DRG2, DUS1L, DYNC1I2, E2F4, EDF1, EFCAB9, EGF, EI24, EIF1AX, EIF2AK2, EIF3CL, EIF3K, EIF3L, EIF4EBP3, EMC6, EMC9, ENPP6, ENTPD8, EPCAM, ERF, EVA1B, EXOSC3, EXOSC6, F2R, FARSB, FBXL19, FBXO45, FGFBP3, FMNL3, FN3KRP, FRAT1, FRMPD3, FTSJ1, FTSJ3, FYTTD1, GADD45B, GAREM2, GATA3, GCKR, GET3, GID8, GPANK1, GPR65, GPS1, GRHPR, GTF2F1, GTF2H1, H2AX, HARS2, HEPACAM, HEXIM1, HGH1, HIGD2A, HINFP, HLX, HMGA1, HMGB1, HMGN5, HNRNPUL2, HOXC4, HP1BP3, HSD3B7, HSH2D, IER2, IFI27L2, IFIT2, IFITM1, IFITM3, IFT20, IL34, IMMT, IMP4, IMPDH1, INTS5, IQCC, IRF2BP1, ISG20, ISG20L2, JUND, KAT2A, KBTBD4, KBTBD6, KCTD10, KIAA2013, KIF12, KIF17, KPNA6, L3MBTL2, LENG1, LIMS2, LINGO1, LINGO4, LMAN2, LONP1, LRWD1, LSM6, MAD2L1BP, MAF1, MANBAL, MAP7D2, MAPDA, MARCKS, MARK4, MBD3, MCM4, MEAF6, MED4, MEIS1, MEPCE, METTL26, MFAP1, MGAT2, MLF2, MLST8, MMAB, MND1, MOB3A, MON1A, MON1B, MRFAP1L1, MRI1, MRPL18, MRPL20, MRPL34, MRPL35, MRPL49, MRPS26, MRPS33, MRTO4, MTA2, MTHFS, MTMR11, MYC, MYDGF, MZB1, NAB2, NACC1, NANOS1, NCBP2AS2, NDUFA10, NDUFA11, NDUFA2, NDUFB11, NDUFB8, NDUFC1, NEDD4, NEIL1, NELFCD, NFYB, NGDN, NHP2, NKAP, NKIRAS2, NME2, NOL11, NSMCE4A, NSUN2, NUDT2, NUDT21, NUP43, ORAI2, OSER1, P2RX5, PA2G4, PAF1, PARP14, PARS2, PATZ1, PCBP1, PCGF2, PDCD7, PDE12, PDHX, PDIA4, PDP1, PEX5, PGAM5, PGP, PHB1, PHF23, PHPT1, PIK3AP1, PIM2, PIM3, PIP4K2B, PMEPA1, PNMA1, POLQ, POLR1E, POLR2E, POLR3C, POMK, PPM1G, PPP2R1B, PPP2R5D, PPP6C, PPRC1, PQBP1, PRDM4, PRDX4, PRKCSH, PRKRIP1, PRMT5, PRPF31, PSMB1, PSMB10, PSMB4, PSMC3, PSMC5, PSMD7, PSMD8, PSME2, PSMF1, PTGDR, PTPRCAP, PUF60, PYCR2, PYCR3, RAB11B, RAB5C, RAC2, RAD51AP1, RANBP1, RBBP5, RBM15B, RBM22, RBM38, RCE1, RCN1, REC8, REEP4, REN, REXO1, REXO4, RHNO1, RHOBTB2, RIOK2, RMC1, RNASEH2C, RNF113A, RNF144A, RPA3, RPGRIP1, RPL26L1, RPL7L1, RPN1, RPS26, RRAGA, RRP36, RTCB, RTF1, RTP4, RUNDC1, RUVBL2, SANBR, SCAMP3, SCAND1, SCOC, SDF2L1, SEC24B, SEC61A1, SELENOO, SELENOS, SEPHS1, SERPINB5, SERPINE2, SF3A1, SHISA9, SIGMAR1, SIM2, SIRT1, SIT1, SLC35B1, SLC9A1, SMC1A, SMC3, SNAPC1, SNAPC2, SNAPIN, SNRNP25, SNRPC, SNRPD1, SNTG1, SNU13, SNX17, SOCS1, SPC24, SPN, SRP68, SRPRA, SUMO1, SWSAP1, TADA2B, TBC1D13, TBC1D20, TBC1D25, TBCC, TBP, TCEAL4, TEFM, TENT5C, TESK1, TFIP11, THAP11, THOC6, TIMELESS, TIMM44, TIMM8B, TM4SF18, TMEM129, TMEM151A, TMEM167B, TMEM208, TMEM231, TMEM238, TMEM243, TMEM258, TMEM40, TMPRSS2, TMUB1, TNF, TNPO3, TOLLIP, TOMM40, TOMM6, TOR1A, TOR2A, TP53I11, TREML2, TRIM14, TRIM15, TRIM28, TROAP, TSC22D2, TSPYL4, TSPYL5, TSSC4, TUBA1B, TUBB, TXNDC5, U2AF1, UBC, UBE2A, UBE2G2, UBE2J2, UBE2N, UBE2S, UBL5, UBQLN2, UBQLN4, UBXN1, UFD1, UGCG, UTP3, VCPIP1, VPS18, WDR24, WHAMM, XAB2, YDJC, YTHDF2, YWHAZ, ZBTB21, ZKSCAN2, ZNF16, ZNF165, ZNF174, ZNF213, ZNF281, ZNF395, ZNF48, ZNF575, ZNF585A, ZNF668, ZNF70, ZNF777, ZNF865, ZNHIT2, ZPR1, ZSCAN21, ZSWIM7
